Paper: PMC10127481
Gene lists read by software from the paper's tables and supplementary files (Rummagene). Names were converted to human gene symbols, whatever the organism studied; row order is not kept.

Column: 12906_2023_Article_3897.nxml--Gene
Caption: of protein, and salt contaminants. RNA was test for quality in an agarose gel **1**  Primers designed in the current study for amplification of cDNA of leukemic cells K562β-actinMYCRELAJUNFOSBAXCAS9CDK4MAPK14BCL-2TNFαABL1
Genes (8): CDK4 ABL1 MAPK14 FOS BAX JUN RELA MYC
